Paper: PMC7814380
Source: Rummagene, which extracts columns of genes from supplementary tables. Genes are given as human symbols even where the study used another organism, and not in the table's order.

Column: mmc1.docx-0-Gene
Genes (5): ACTA2 CCN2 CDH1 CDH2 FN1
